Paper: PMC8450540
Gene lists read by software from the paper's tables and supplementary files (Rummagene). Names were converted to human gene symbols, whatever the organism studied; row order is not kept.

Column: Table_1.xlsx-S2-Table_S2_Summary_of_DNA_Methylation_Modification_regulators
Caption: We subsequently selected 792 prognostic genes (p < 0.05) via univariate Cox model analysis (**Table S6**)  Prognostic DEGs related to DNA methylation modification patterns using the univariate Cox regression model  Click here for additional data file
Genes (21): TET2 DNMT3B MBD1 DNMT3A MBD4 NSUN2 MBD3 ZBTB4 UHRF1 MGMT UHRF2 ZBTB38 DNMT1 SMUG1 ZBTB33 TET1 ZBTB24 TDG MBD2 DMAP1 TET3

Column: Table_1.xlsx-S6-Table_S6_Prognostic_DEGs_related_to_DNA_methylation_modification_patterns_using_univariate_Cox_regression_model
Genes (557): WDR62 KREMEN2 CENPK ISL2 SCNN1B GINS1 C18orf54 ZNF697 BIRC5 RAB3B BCL2L2-PABPN1 DLGAP5 RFX8 MGAT5B ADGRD1 FANCD2 MAOB SPC25 FCER2 GFRA1 ATAD2 GLB1L3 ESPL1 COL22A1 WASF1 CDT1 ROBO2 SASS6 RUMY2 SLC15A1 GAL AUNIP IL33 UHRF1 MMS22L CNTN3 NUSAP1 CCL14 CDKN3 CDCA3 PGM5 CENPE IGF2BP2 NWD1 KIF20B ITGA8 CKAP2L RIMS2 FBXO5 DSCC1 RUMY3 CLEC3B ARHGEF4 WDHD1 GPR19 CENPA PNMA2 CPPED1 HOXD10 SEC14L6 SMCO2 TMEM130 CDC25C FXYD1 ECT2L HOXA10 CFAP65 ADAMTS6 AFF3 RDM1 NCAPH GPR37 ADGRG3 FOXD1 KIF2C C7 SLC6A15 BUB1B SLC16A11 C1QTNF7 BPIFB1 CD207 EPHX2 FHL5 SRGAP1 SCGB1A1 SACS TNFRSF17 CIMAP3 SBK3 PRC1 STC2 ABCA12 SPMIP8 ANKRD66 CRTAC1 TERT P2RY12 CD1E STEAP1B FOXM1 CCNE2 UCN2 CHIA TENM3 CYP4B1 INCENP GNG7 SKA3 GSTA1 TEDC2 TBC1D31 APCDD1L C16orf89 CIMIP2B PDE10A PRDM16 HIGD1B TUBB3 CDC6 POLR3G HELLS LRRC36 CASQ2 MAD2L1 SIM2 GINS2 BRIP1 SPMIP1 HHIPL2 PIGR FBXL18 SPAG5 KIF11 AURKA FOLR1 SKA1 SUSD2 EFCC1 MAMDC2 SLC22A31 CCNF SCN7A TFAP2A VWA3B TM4SF19 RACGAP1 CYP4X1 ALOX15B OTX1 CLDN2 EPHB2 DRP2 CIBAR2 TMPRSS11E L1CAM CCNA2 C6 HOXA3 COL11A1 FAM222A TCF21 HOXB9 PNPLA3 CDC45 PCDHB8 MTBP GNMT DEPDC1 RAD51AP1 CD164L2 STIL RUMY1 FIRRM SPOCK1 LRP12 FCGBP SGO1 DNASE2B MYBL2 MS4A1 STRIP2 RUMY4 KIF23 SAPCD2 BLM CENPL CLSPN LPL MYOZ1 TROAP LDHD CHADL GPR63 TM4SF4 CDK5R1 PIMREG BCL2L10 CCDC33 CFAP52 ASPM GTSE1 IRX6 CENPU HSF2BP SLC16A1 TSPAN7 WDR76 ACOXL ATP1A2 CRYM DDIAS DMC1 SPX CHIT1 PCP4L1 CDCA8 DLEC1 PABPC3 DIAPH3 GREB1L ALX1 ADAM12 ZMYND12 E2F7 SFTPD NUF2 IL20RB CARD14 TONSL ANLN SORCS2 DYDC2 DUOX1 CA4 EXO1 ELOVL2 MELK CYP2B6 KIF18B PLEKHH1 PGC DMBT1 BEND6 HSD17B13 BRCA2 GJC1 POLQ KCP TPPP HOXA1 KNDC1 C11orf16 SCGB3A2 FGF12 DTL SCN4B SHOX2 PSRC1 LGI3 MS4A15 ANKRD18B CLIC5 RGS20 GGTLC1 CEP152 ARHGAP11A RAD51 PEBP4 CHRDL1 IL5RA TMEM163 GAS2L3 ANKRD29 GPRIN1 CHEK1 SYNGR4 LMO3 TTK IGF2BP1 NDC80 ABCA8 CDCA2 UPK2 FCER1A HROB SHCBP1 CCNB2 CYP4F3 CTSG CCL17 PLPPR1 KIF20A MTFR2 HOXD4 PHACTR1 VSIG2 NEIL3 CPAMD8 GAS2L2 RRM2 HOPX HSD17B6 CDCA5 CACNA2D2 PSMC3IP POLE2 GGT6 CFTR CLRN3 KIAA0319 IQGAP3 TNFRSF13B BLK CENPF HOXA11 FIGN ADGRF4 BTNL9 TESMIN KCNJ14 CDC7 HOXC8 ALG10 VIPR1 CD1B EDA2R PENK CDC20 PRAME OIP5 LYRM9 RASGRF1 SOX15 PLK1 CH25H IL11 RHCG GPIHBP1 MCM8 SFTPC HPX C4BPA ACKR1 NR0B2 FIGNL1 HLF FANCA WIF1 HMGA2 MICAL3 PLD4 ANKDD1B B4GALNT1 COL7A1 ATP8B3 E2F8 CD1A HTR1D CLDN18 KNTC1 PARPBP SERPINB5 PLK4 HOXD11 ERICH3 HCN2 SP6 HPSE2 ORC6 ENPP1 SACK1F SERPIND1 FAM177B BORA PBK IRX2 AMPD1 FBN2 CIP2A RGS22 ZNF257 C8orf34 SLC14A2 CENPO ZIC2 GDF10 CYP2C18 PLA2G1B KIF4A FAM131C FCRLA FDCSP NCAPG PLA2G4F NCALD DRC5 FAM111B INMT GPR75 MUC16 LAMA1 CST5 HLA-DOB SCML2 SPATA18 CFAP221 GINS4 ESCO2 KLK5 EFNA2 MCM10 HPGDS AQP3 ZMYND10 AQP5 RAET1E MAP6 TICRR CNTNAP2 KIF15 CFAP276 ADH1C HASPIN B4GALT6 SLC46A2 CDC25A GINS3 FANCI NPBWR1 DEPDC1B LY6K PTPRN CCDC170 TPX2 HOXD13 ZDHHC11B ZNF367 FAM216B SPC24 ABCC2 BRCA1 HOXA9 BEX5 SFTA2 HMMR DES KIFC1 CX3CR1 CHAF1B ORC1 KRT81 NAPSA RAD54L KCNQ1 CPLX2 ZIC5 SEMA3A SGO2 ANXA10 PKMYT1 HJURP MELTF C1QL1 NEK2 QRFP LHX2 SCGB3A1 POPDC3 CA3 TPSB2 FAM162B KIF18A XRCC2 CD1C CABCOCO1 AQP4 ADH1B NCAPG2 OGN CTSV TMEM212 DHFR KIF14 KCNK2 SPRED3 CCNE1 GPC6 HOXC6 ERCC6L CDH24 DNAH9 DNAJC22 PPP1R3G SFTPA2 EME1 TRIP13 TOP2A IGF2BP3 KLF15 HABP2 RAD54B ZNF488 KLK6 TMEM213 PKP2 GALNT13 SPDL1 MND1 GFY FANCB MACROD2 PRG4 SLC6A17 CDK1 SNTN OMG KNL1 C10orf143 CHAF1A TIMELESS CEL MKI67 CFAP95 CARMIL3 RAP1GAP CCDC60 OLFM1 SACK1B CDHR3 VEGFD BUB1 GSTM5 PRR11 AURKB ARHGEF39 ADAMTS8 CENPI RMDN2 ALOX15 HSPB7 MTCL1 SACK1D ACRV1 SFTPB IL22RA1 FAM107A CEP55 SULT1A1 CFAP107 TNNC1 IL1A IRX1 TBX4 PLA2G12B ECRG4 CR2
